Gene lists read by software from the paper's tables and supplementary files (Rummagene). Names were converted to human gene symbols, whatever the organism studied; row order is not kept.

Genes (31): MDH1 KIF11 PSMB2 BUB1 TUBA1B PNPT1 DCTPP1 PTTG1 NME1 ASPM PCK2 TUBB ETFA POC1A CDCA2 KIFC1 TTK CENPM GTF3C6 SPC25 AURKB MND1 TK1 PSMA4 CDCA8 GART STMN1 PPP1CA HMMR CDCA7 PSMA5
Column: nihpp-2025.07.29.25332397v1.nxml-Table_1-Cancer

Genes (703): PRKAR2A MALSU1 S1PR4 AIM2 STK35 DHX58 COL5A1 ALDOC MNAT1 INTS3 RIN3 LRFN1 PATL1 SEL1L DDX6 ZNF530 TBC1D4 PLEKHH1 MEX3C ARRDC2 C12orf43 LRP6 CD81 TGFB1 KIAA0586 GALNT6 LCN6 MAL2 NEIL1 SHFL PDE7A COMMD4 PDIA3 GABRR2 BCL7B AFP SMCO1 TAFA2 STK17B RILP AMBRA1 PECAM1 TMEM154 ABHD16B ANKRD33B RASIP1 NEURL3 RDH5 SYNJ2 CD52 IGF1R LOC728743 SACK1E EAF2 TMEFF2 ARHGAP40 ELF1 PCMTD1 CCDC71 EDIL3 ZNF69 IFITM1 MAN1C1 STARD4 LMO4 TBCD SPATA31H1 BATF3 HLA-A HSBP1 AP2A2 ARHGAP32 CACUL1 PEBP4 MTSS1 APEH CLIC1 NFE2L3 CD38 RASGEF1A TNF IL18RAP RAPGEF1 COL14A1 F2RL1 WDFY1 RAB4B PLSCR1 EPAS1 FLOT2 CORO7 EVA1C IFFO2 HLCS HAAO TRPM2 PDX1 KCNJ10 GLIS1 GAS7 XYLB TEKT5 PIEZO1 NEURL1B CYB561 CPM KISS1 PCDH12 FAM234B KLF7 HLA-C AGRN PIM3 AGTPBP1 XKR4 IFI35 ZCCHC2 RAD18 NPR3 ADAP1 PRPSAP1 SLCO4A1 PTPRG SLFN12L SIX6 TACC3 NET1 PTPN7 UBE2L6 TLDC2 RASSF3 PTGER2 CD28 EDN2 ANGPT1 PRKD1 KIF21B EXT1 GPX3 PLPPR3 SHB FCRL6 SLC8A1 FBXO6 PLOD1 HHEX LAPTM5 ZNF433 ODAD4 DRC7 FAM13A GNL1 CASZ1 CNOT3 FBXO32 DUSP22 PIAS3 ETFBKMT DOCK1 PPP1R26 PRAG1 SLC43A2 BCAT1 TBC1D16 B3GNT7 CORO2A FOXN4 FUT1 OR13A1 RSPH6A TXNIP MYADM YY1 SH3BP4 TNFRSF1B ABTB3 ZBTB46 SMAD7 PLEKHA2 ITGA5 TAF5 CIMAP1B TNFAIP6 GALNT7 POLK NHERF1 TTC32 ISG20 PIGV ECE1 HOXA9 HDAC4 DNAJB6 DAB2IP CDH13 PLA2G4A LIPE UPF1 VPS45 MFAP4 RSAD2 ALPI IL10 EGLN1 TSPAN5 TMEM65 TGFBI GATAD2B LZTS2 ZBTB7B GTPBP1 ZMIZ1 ADCY4 WWOX PELI2 COL4A1 VOPP1 RPL5 NTN1 TRRAP TASP1 TNRC18 NAT8 TIGIT SORL1 GARIN5B SPTBN1 CDIP1 SGMS1 IFI44 PLEKHA7 NIPSNAP1 AACS FBXO10 PPP1R12C PRM3 ANGPT4 FOSL2 HERC5 ZBTB12 SVIL FAM241A ZC3H12D OR9Q1 GPR68 PARP10 ITGAX BCL2 PLA1A APOL6 CALHM1 PARP14 DYRK4 SERINC2 SAPCD1 IKBKE WDR45B CCL18 ROPN1L EHD1 ADARB2 PPM1F ZNF786 EHD4 CPNE2 MPPE1 DNAJC9 PHACTR1 SNAP47 F11R ATAT1 ZCCHC14 GPR31 HLA-B SYNGAP1 NCOA2 JCAD OTOF LAP3 SPAG4 HLA-E COQ8A DENND5B CPNE5 TRIM26 KLHL23 OLIG3 KAT2A IGFBP4 TASOR ARHGEF3 CTNND2 RTP5 ETV6 HPX UBALD2 LRRC41 SOCS2 TRIM56 MX2 LPCAT1 AHDC1 SECTM1 STX7 TXK NXN HFE TNFRSF12A ANKRD40CL MNDA MPO ST8SIA1 TENT4A FAM216B HOXB4 VAC14 AFF1 TMC8 ARID3B CUL3 FBXO39 E2F7 UBA7 NEDD9 INPP5A ZFP69 ARHGAP21 FAM168A GGT1 TNXB PGLYRP2 HRC MBD3 UCN3 RSRP1 PRDX6 ADIPOR2 DTX3L NOLC1 ISG15 ADAR ANKRD45 SHISA3 C12orf76 LIPC ARHGAP10 RARG R3HCC1L PSCA LPCAT2 RSPO2 PHRF1 ST6GALNAC5 LAPTM4A RPN1 USP36 CNP DIXDC1 XRCC5 RUFY4 SAFB DPY19L1 IQGAP2 SLC35E2B MAST3 POLQ SOAT2 DHRS11 DHCR24 ETS1 LAG3 MEF2D ZNF516 LIME1 CBL PARP12 C1orf54 TAP1 RP1L1 EBF4 RASGEF1C B4GALT6 SLC12A7 TRIM71 SNX29 NPHP4 COG3 TRAM2 CD248 RAI1 GMDS CRYL1 PIK3CD CEMIP ADCY7 RASA3 S1PR1 TOX MFHAS1 SYTL3 DPEP2 ATXN7L1 HELZ2 GTPBP2 CSRNP1 SIK3 HS6ST1 RCBTB2 ISM1 SAMTOR RHBDF1 SCHIP1 IL17RA IFIT1 SH3TC1 DHRS3 PEAK1 S100A6 CECR2 CLEC16A KLHDC7B POLE SYPL1 S100B BBS10 NAPRT ATP10D ACSL1 NALCN ACTB RAB31 PCYT1A CABCOCO1 CFAP20 FTO SLC20A1 IBA57 PEBP1 KLF13 ITGB5 SLC9D1 PLEKHG3 SORCS2 ATP10A BORCS5 SLC2A12 KCNT2 C1orf21 LRP1B FRMD4A NTHL1 NFKBIE VAMP5 MBOAT1 SLC9A1 PLEKHG7 PHGDH SOX8 GJA1 METRNL ALOX5AP TNK2 ZFPM1 SHANK3 C19orf33 ZNRF1 TRIP11 SIT1 APOF GPR25 FCSK NAPA ZNF267 KCTD12 MTR RAB11FIP5 AQR CCDC33 ZNF347 LRIG1 ZNF606 NDUFA11 CGB8 RGS16 ERC2 STN1 DTX3 NADK MICOS10 CPEB3 CCDC88B LRRK1 CYTL1 ELANE XCL2 ZNF395 SLC25A28 EPS15L1 MAST1 CACHD1 TGDS P2RX4 MYO5C ESYT2 DPYSL3 CHRM3 CREB5 FBXL18 ZSCAN16 SOCS6 DCAF4L1 SEMA4C MGAT5 LMO2 UNC93B1 FYCO1 SH2B2 KCNK12 GNG2 DUSP7 RNF44 DUSP16 ZFYVE28 OAZ1 MVB12B CREB3L2 IGLON5 PCSK5 CHCHD6 USP3 CRP AGPAT4 RNF145 N4BP1 SHISA5 ZNF827 SIM1 KIF26A DECR1 LCK OAS3 RAB20 BRCA2 RNF130 STK38L UBR5 GPR153 CX3CL1 MYLK4 FGD4 GCNT2 ALOX15 PDK4 PEX14 PARP11 IFI44L EIF4EBP1 JARID2 MKLN1 MT2A CDKN1B TENM4 STMN3 MAP3K5 MORN3 ABHD17C ACAD8 LFNG ANKRD11 SPMIP3 ITPKB FAM91A1 CBX4 SLC19A1 CA6 AFG3L2 TOP1MT ATP13A1 AICDA SERINC5 SCD EHF CARMIL1 PLXNA2 UNC13D UNK PITPNM2 JAML RNF220 SCT PNPT1 PTPRCAP TSNARE1 CYRIA KSR1 MEGF6 NISCH VEGFC AHRR LGALS9C CCDC9B MATK RIGI NCAPD2 CTDSP2 CENPE KLF12 SUPT3H CALHM3 MACC1 CIAO1 DUS2 B3GALT4 SLC41A1 B3GNT2 ZBTB7A CXXC5 ANO10 CHST12 HLA-DMB PAG1 BST2 FLT3 NLK DRG1 AK2 LRFN2 FOXE1 SH3PXD2B ASPSCR1 TANC2 TTC38 BPNT2 NLRC5 TMEM243 ALOX12 GPR61 KIAA1671 HOXB3 SYCE3 TRIM25 TRPM1 DVL3 ART3 USP18 KIF14 CRIM1 RPS3 PPP1R10 TPCN2 BTBD3 LMF1 ELL2 MIS18BP1 GOLGA2 DEMA1 KRT35 LGALS3BP DDX60 SDK1 OSGEPL1 TC2N TMEM62 MSRB2 CMPK2 CFAP126 CBFA2T3 FGFBP2 ANKRD28 LMNTD2 NLRC3 CDC42EP3 CHCHD5 ZBTB7C MAN2A2 FIS1 NEU1 LIPH ORAI3 OSM CACNA2D1 ASXL3 EBF1 TAF4 TENT5C FANCA FAM167B SNRPA XYLT1 TAPT1 FYN MX1 PLBD1 CDHR4 OVCH1 IL1R2 IRF9 IFIT5 CCL1 KIF1A WDR37 HCFC2 TRIM22
Column: media-1.xlsx-SuppTable1-Nearest_gene_s

Genes (143): CNP TNK2 ACOT7 IFI44 TRIM34 DNAJC7 PHOSPHO1 KSR1 FGFBP2 SMAP1 CIMAP1B ISG15 RABGAP1L SHFL PHRF1 PNKD TAP1 PNPT1 IFIT5 PLAU SP140 TRIM14 ARHGEF3 CMPK2 MAP3K5 DHCR24 LMNA PPP1R10 IFI35 TAP2 ATP2B1 SYCE3 ATP13A1 PARP10 TNF STX16 HELZ2 HLA-F TRIM6-TRIM34 PARP9 PATL1 TRIM69 EIF2AK2 DPEP2 PHF11 CTDSP2 STK38L NFAT5 C11orf68 LY6E CALHM3 GGT1 NLRC5 AIM2 HERC5 SLFN12L MX1 IFIT1 IFI27 SYNJ2 ADAR CDH23 IRF7 RNF213 MCF2L XAF1 AGRN ATP8B2 LAPTM5 CHCHD6 DTX3L PARP11 RPTOR SPATS2L LAIR1 ITGA5 ESYT2 HM13 PSMB8 GTPBP1 SPG11 PTPRCAP EPSTI1 ZCCHC2 MT2A GNL1 ANKRD45 TASP1 DDX60 PEAK1 LAT ECE1 FKBP5 TGFB1 RUBCN IFITM1 RSAD2 CAPN2 STAT1 IFI44L DRAP1 CDHR5 SHISA5 TP63 ATXN7L1 OTOF PLSCR1 BST2 LAP3 RIGI CARNS1 CDYL MNDA MSI2 PIEZO1 TRIM22 PARP12 VSIR PARP14 IFIT3 OSM PDE7A ITGAM PSMB9 TMBIM1 TXNIP USP18 LGALS3BP GPX1 BATF3 RBCK1 SPNS1 OAS1 OAS3 ATP10A NAPA HLA-E OAS2 LRIG1 TENT5C CD38 CORO7 KLHDC7B
Column: media-1.xlsx-SuppTable2-Nearest_gene; media-1.xlsx-SuppTable2-GENCODE_ID; media-1.xlsx-SuppTable3-GeneSymbol; media-1.xlsx-SuppTable3-GENCODE_ID

Genes (9): CYP3A4 CYP2A6 CYP2C9 ABCC2 CYP2C19 HLA-B SLCO1B1 CYP2B6 UGT1A1
Column: media-1.xlsx-SuppTable5-GeneSymbol

Genes (9): CYP2B6 ABCC2 CYP3A4 HLA-A CYP2C19 CYP2C9 CYP2A6 UGT1A1 SLCO1B1
Column: media-1.xlsx-SuppTable5-GENCODE_ID

Genes (253): GSTK1 FBXO5 TMEM237 ZFYVE16 TTK PLK4 CMPK2 KIF5C MCM7 RMI2 IFI35 PCLAF DPH2 HIGD1A DORIP1 AURKA SP110 FBXO40 POC1A CEP55 UHRF1 CDAN1 TP53I13 STRADB PSMA4 EPSTI1 OVGP1 MTHFD1 CKS1B ICA1 PCK2 ACOT7 IFITM2 CIAO2A CENPM BIRC5 CDCA8 GALK2 MX1 FGL2 MND1 UBE2T PRDM2 CMKLR1 ZWINT SLC26A11 C1QB FABP5 TUBB IFIT1 AURKB TOX2 DLGAP5 POLQ PSME2 PSME1 PARP12 MCM4 GATA3 KIF23 ALDH8A1 IFI44 PSMB2 TYMS PRDX1 PFN1 ADA2 FAR2 PSMB8 DHX58 RPL39L PDK1 RGR OASL LARP1B LAMP3 TRIM22 CRIP2 TROAP RFC4 HELZ2 NUCB1 E2F2 SPATS2L CDCA5 XAF1 MT1A ZNF713 HESX1 PRRT2 DTYMK NCAN IFI6 ZNF786 CKAP2L CCNF TIPIN PKMYT1 ETFA TPX2 SAMD9L TYMP IFITM3 ASPM LUC7L2 EZH2 APOBEC3G GINS2 MCRS1 SGO1 AP1S1 HERC6 PLS3 IRF7 PLAC8 SFMBT1 STMN1 MELK RAB37 FBXO6 LGALS3BP VGLL4 UBE2L6 NECTIN3 PPP1CA PSMA5 RNASE10 CMTM7 MDH1 STAT1 BUB1 OAS2 TOP2A GBP1 WNT7A HERC5 THOC1 CCNA2 HMMR CDT1 CCNB1 TIGD6 TADA3 PPIAL4A OIP5 DCTPP1 OAS3 NCAPG PARP9 GBP5 SPC25 LAP3 UBE2C PBK CCNB1IP1 MT2A CDC20 ETV7 AACS SELL PSMB9 UCHL3 GATD3 ZNF395 TUBA1B RAB8A CD2BP2 PCNA MCM2 CCDC13 TIMELESS LY6E GBP2 NEXN STAT2 DPP3 CCNB2 RANBP1 NDUFA9 OAS1 KIFC1 C1GALT1C1 ALG1 CTSC GART FANCI SGK3 NEK2 RAD51AP1 CFB CDCA7 TTC8 TNFSF13B TBL1X EIF2AK4 TAP1 IFITM1 ALG8 IFI27 GBA1 RNF8 ASF1B GTF3C6 NCAM1 ETFB IP6K1 MT1E MX2 SHISA5 PTTG1 PTGES2 MID2 DHRS3 SAMD11 RADX NME1 NUSAP1 DYNC2I2 MAGEL2 ZNF264 CHI3L2 CDC25A TK1 LMNB1 PRDX3 SERPING1 GGH ZMAT5 UBE2H DDX60 CEP15 CDC45 PRELID1 PDCD4 CDCA2 FEN1 IFI44L ABCB1 TNFSF10 GBP4 IFIT3 HPRT1 PARP14 LAG3 IL5RA TFDP1 HJURP CDKN3 AK2 KIF11 GLRX3 CD38 ISG15
Column: media-1.xlsx-SuppTable6-GeneSymbol

Genes (254): E2F2 NCAM1 PSMB9 IFI44 CDC20 GART TROAP PLK4 OAS1 TBL1X MAGEL2 CEP55 IRF7 KIF11 FANCI TFDP1 CIAO2A ZNF395 TOP2A NCAN MT1A ACOT7 KIF5C FAR2 ICA1 MCM4 TPX2 CRIP2 MCM7 ALG8 CFB SFMBT1 IFI27 TMEM237 TYMS SPC25 MTHFD1 GBP1 ZFYVE16 XAF1 CDC45 UBE2C CDT1 SPATS2L PRDX1 CMTM7 CDK1 TYMP GBP4 BIRC5 LMNB1 ETV7 KIF23 UBE2T FEN1 GBP5 TP53I13 NUCB1 TIMELESS IFIT1 EIF2AK4 MND1 LAMP3 FBXO40 MCM2 MELK PSMA4 ASPM NDUFA9 POC1A GLRX3 RAB37 AURKA CDAN1 ASF1B CDCA8 RPL39L DPH2 PLAC8 HJURP PCNA SP110 TRIM22 NCAPG HPRT1 GGH CCNF CCNB1 TIGD6 ETFB RADX SERPING1 IFITM2 RFC4 PRRT2 UBE2H ZNF786 GATD3 IP6K1 RAD51AP1 AURKB PDCD4 PSME2 MID2 C1QB PKMYT1 CMKLR1 SGO1 KIFC1 DYNC2I2 ZNF713 GTF3C6 MX2 TNFSF13B EPSTI1 WNT7A APOBEC3G PRDM2 CDCA2 SHISA5 STRADB FBXO6 DHX58 HIGD1A CCNB1IP1 STMN1 CHI3L2 GBA1 ADA2 FABP5 DTYMK LAP3 GBP2 DORIP1 GINS2 NME1 SAMD11 CCDC13 AK2 CD2BP2 OAS2 TUBB MX1 PPIAL4A TADA3 RMI2 MT2A IFI6 LUC7L2 IFI35 NECTIN3 LY6E TAP1 PARP9 TIPIN HESX1 PLS3 BUB1 DPP3 PTTG1 ALDH8A1 HERC6 DLGAP5 PSMA5 MCRS1 PFN1 PRELID1 CDKN3 UBE2L6 EZH2 TK1 HERC5 STAT2 CEP15 NEXN PSME1 TUBA1B HMMR CD38 TTC8 PRDX3 IFI44L CCNB2 GATA3 POLQ OAS3 PSMB2 TOX2 UHRF1 ZWINT SELL ETFA THOC1 CDCA5 NUSAP1 LGALS3BP AP1S1 FBXO5 GSTK1 ABCB1 VGLL4 AACS GALK2 PBK OIP5 IFITM1 CDCA7 ZNF264 CMPK2 STAT1 ALG1 ZMAT5 DHRS3 OASL MDH1 PARP14 CTSC TTK OVGP1 LAG3 CKAP2L CENPM RGR UCHL3 IFIT3 C1GALT1C1 PTGES2 RANBP1 IFITM3 DCTPP1 NEK2 ISG15 HELZ2 LARP1B FGL2 PSMB8 CKS1B RNASE10 SGK3 IL5RA RNF8 SAMD9L TNFSF10 CDC25A SLC26A11 PCK2 PCLAF PPP1CA CCNA2 MT1E DDX60 RAB8A PARP12 PDK1
Column: media-1.xlsx-SuppTable6-GENCODE_ID

Genes (372): RBCK1 GALK2 TAP2 MCM4 PRDX3 KSR1 ATP10A CCNF CDKN3 HERC5 EZH2 BIRC5 PLAC8 SHISA5 CKS1B IFI27 PSMB8 CAPN2 HLA-C ADA2 CALHM3 CORO7 PHRF1 CKAP2L PSME2 DYNC2I2 LY6E GBP2 RANBP1 LUC7L2 PTGES2 DRAP1 ITGA5 ZNF713 SMAP1 RGR ETV7 PSMB9 UCHL3 DNAJC7 PLK4 FAR2 SYCE3 THOC1 TRIM69 OSM PHF11 ABCB1 PNPT1 PSMB2 PPP1CA E2F2 PSMA4 KLHDC7B OAS3 DPH2 CMTM7 MCM7 SELL HLA-A CDYL IFI35 TUBA1B TMEM237 UGT1A1 GATD3 CYP2C9 GGH IFIT3 IL5RA C1QB RNASE10 MT1E DPEP2 USP18 CDCA8 PBK TFDP1 PRDM2 FBXO6 TIMELESS GTPBP1 CD38 PARP11 CDC45 HM13 STK38L TRIM34 CDAN1 MDH1 DHX58 MELK MX1 ETFB ATXN7L1 AK2 MX2 PRDX1 TROAP CCNB1IP1 C1GALT1C1 OIP5 HPRT1 ZCCHC2 TPX2 ACOT7 PARP14 KIF23 PTPRCAP RPTOR CEP55 AACS NDUFA9 NLRC5 AGRN BATF3 GGT1 CDH23 RAB37 DTYMK CIMAP1B MCRS1 PPP1R10 TNFSF13B NUCB1 PLS3 BUB1 CYP3A4 PIEZO1 IFI44 NEXN CYP2A6 PRRT2 DCTPP1 AURKA NEK2 MCM2 NECTIN3 CNP CDCA7 RSAD2 RNF8 LARP1B ARHGEF3 DHCR24 CCNB1 LAP3 UBE2L6 PNKD HELZ2 RABGAP1L OTOF STMN1 OAS2 MID2 SLC26A11 LGALS3BP CARNS1 HJURP EIF2AK2 SERPING1 POC1A TRIM22 TASP1 FBXO40 RPL39L GTF3C6 ABCC2 TNFSF10 SP140 TGFB1 TOX2 ICA1 SPC25 CD2BP2 KIF5C LMNA VSIR GBP4 TIGD6 FGFBP2 TIPIN SGO1 GPX1 ZNF395 CHCHD6 SPATS2L ETFA PARP10 AP1S1 GBA1 MTHFD1 ATP8B2 CHI3L2 RAB8A PSME1 CRIP2 ADAR LRIG1 VGLL4 ESYT2 TRIM14 TADA3 TMBIM1 STAT2 TAP1 LAMP3 MCF2L UBE2C UBE2H TBL1X IFIT1 CCDC13 GATA3 ZNF264 CEP15 LMNB1 ZMAT5 POLQ IFI44L PLAU SPNS1 TNK2 ZNF786 ASPM LAT ASF1B WNT7A TUBB SAMD11 HESX1 GBP1 RNF213 MNDA TP53I13 GNL1 SP110 NUSAP1 ALG1 TP63 HLA-B GBP5 FBXO5 FEN1 CFB UHRF1 FGL2 TNF PDK1 IP6K1 GSTK1 DLGAP5 SLCO1B1 AIM2 PEAK1 CTDSP2 TTK HLA-F TENT5C SFMBT1 RMI2 PDE7A DTX3L TRIM6-TRIM34 CENPM CMKLR1 SAMD9L GLRX3 MAP3K5 NCAM1 STRADB CYP2C19 STAT1 MT1A SHFL AURKB CCNA2 LAIR1 OAS1 PPIAL4A NFAT5 SLFN12L DPP3 IFITM1 FANCI OASL PCK2 MT2A CDT1 NCAN HLA-E IFITM3 CIAO2A SGK3 SYNJ2 CDHR5 NAPA ZFYVE16 CYP2B6 DHRS3 HERC6 CDC20 PATL1 IFITM2 NME1 LAG3 ITGAM PSMA5 RIGI CDC25A OVGP1 PRELID1 TYMS NCAPG TTC8 PLSCR1 STX16 CMPK2 GART ATP13A1 CDCA2 BST2 PKMYT1 MND1 XAF1 PCNA ALG8 C11orf68 TXNIP CDCA5 PARP12 GINS2 RFC4 ZWINT RAD51AP1 MSI2 TOP2A SPG11 FKBP5 PARP9 ECE1 CTSC DORIP1 MAGEL2 HMMR PCLAF RUBCN IFI6 PDCD4 HIGD1A PHOSPHO1 ALDH8A1 ATP2B1 IFIT5 DDX60 FABP5 TYMP PFN1 ANKRD45 ISG15 PTTG1 TK1 KIF11 RADX UBE2T EIF2AK4 LAPTM5 IRF7 CCNB2 EPSTI1 APOBEC3G KIFC1
Column: media-1.xlsx-SuppTable7-GeneSymbol

Genes (373): TAP1 GBP2 ETFB TYMS RNASE10 SP140 FEN1 CALHM3 RAB37 RNF213 NCAPG IRF7 GBA1 CNP CHI3L2 MELK KLHDC7B GTPBP1 PSMB8 MID2 ICA1 ZMAT5 LY6E CCNF CFB PARP14 SHFL CDH23 PCK2 FBXO40 NME1 DNAJC7 ABCB1 STAT2 TNK2 BIRC5 HELZ2 TIGD6 AK2 UBE2H VGLL4 CMTM7 ASPM LGALS3BP KSR1 PPP1R10 ATXN7L1 CCNB1 NFAT5 PRDM2 MX1 PHRF1 ESYT2 DPH2 HJURP GALK2 LARP1B TUBA1B CARNS1 HIGD1A AURKA IFI6 PCLAF DTYMK STX16 TGFB1 CRIP2 FBXO5 TPX2 CYP2C9 SGO1 BST2 STAT1 GATD3 LAG3 TP53I13 LAPTM5 FAR2 ZCCHC2 AURKB ZFYVE16 NDUFA9 TYMP PCNA KIF23 RAB8A TNFSF10 IFITM1 CMKLR1 RUBCN RBCK1 MCM7 OTOF PARP12 TOP2A IFITM2 HLA-B TUBB HERC5 NLRC5 PEAK1 USP18 ECE1 PDE7A CCNB1IP1 IFI27 NEXN GBP4 TRIM69 CDC20 TRIM34 CORO7 PARP10 GNL1 OAS2 CTSC HPRT1 UGT1A1 OAS1 ALDH8A1 FGL2 EPSTI1 PATL1 CD2BP2 ETV7 IFI35 ATP10A MT1A CYP2B6 KIF11 RNF8 GLRX3 STMN1 MX2 RFC4 RMI2 HLA-E TFDP1 IFIT5 PLS3 CEP15 PTPRCAP HLA-C CDC45 TMBIM1 LRIG1 CDAN1 UHRF1 SPC25 UCHL3 PBK OVGP1 GTF3C6 ADAR DHRS3 PRELID1 ASF1B TASP1 DLGAP5 AIM2 PRDX1 IFIT3 TTC8 CDYL SELL RPL39L GART CTDSP2 CMPK2 ITGA5 ANKRD45 TNFSF13B PIEZO1 LAIR1 LAMP3 CYP2C19 GGT1 NUSAP1 GBP1 IFI44 PFN1 ADA2 NAPA TTK SPG11 MCRS1 SP110 BATF3 UBE2L6 ATP13A1 PHOSPHO1 RPTOR SGK3 DTX3L CDC25A ISG15 NECTIN3 FKBP5 DORIP1 PNPT1 MCM4 STK38L TROAP BUB1 PHF11 CEP55 PKMYT1 PARP9 E2F2 TOX2 C1GALT1C1 CDT1 PRDX3 MSI2 CDKN3 CKAP2L PNKD PARP11 OSM XAF1 HESX1 PSME2 PSMB9 KIF5C TBL1X MNDA LMNB1 DHCR24 CYP3A4 APOBEC3G NUCB1 PLK4 SYCE3 FANCI SLC26A11 HERC6 SHISA5 ZWINT C11orf68 TP63 GPX1 LAT PDCD4 CCDC13 IFITM3 IP6K1 DPEP2 OASL SAMD9L ALG1 PTTG1 IL5RA STRADB SYNJ2 SMAP1 SERPING1 GATA3 RADX GSTK1 SLFN12L MAP3K5 ZNF786 CHCHD6 ZNF395 RANBP1 ALG8 LMNA DCTPP1 GBP5 TXNIP TIMELESS EIF2AK2 DRAP1 CDCA5 PSMB2 CCNA2 RAD51AP1 TENT5C MCF2L CDK1 RIGI SLCO1B1 UBE2T TADA3 CAPN2 ZNF264 LAP3 SFMBT1 MAGEL2 CDHR5 CENPM TMEM237 PTGES2 CDCA7 HLA-F DDX60 TK1 ITGAM HM13 ATP2B1 RGR PRRT2 IFIT1 HLA-A SAMD11 CCNB2 CDCA8 OAS3 MTHFD1 UBE2C NCAM1 PLAC8 PPIAL4A HMMR TRIM14 CIAO2A AP1S1 CKS1B POC1A SPATS2L CYP2A6 PLSCR1 GGH NEK2 TNF CDCA2 TRIM22 ARHGEF3 ACOT7 CIMAP1B PSME1 PSMA4 MDH1 AACS ABCC2 THOC1 DYNC2I2 NCAN FGFBP2 PPP1CA SPNS1 PLAU FBXO6 EIF2AK4 DPP3 FABP5 AGRN MND1 MT2A TIPIN KIFC1 WNT7A C1QB MT1E TAP2 MCM2 PSMA5 CD38 IFI44L POLQ ETFA ATP8B2 TRIM6-TRIM34 DHX58 RSAD2 PDK1 OIP5 LUC7L2 ZNF713 RABGAP1L EZH2 GINS2 VSIR
Column: media-1.xlsx-SuppTable7-GENCODE_ID

Genes (180): APOBEC3G ABCC2 TRIM6-TRIM34 CDAN1 TOX2 CALHM3 CARNS1 UGT1A1 CMTM7 RNASE10 PHOSPHO1 IP6K1 CCDC13 ZNF395 PNKD TMEM237 SPNS1 ARHGEF3 ZNF713 ZNF786 MAP3K5 AGRN ABCB1 TXNIP MCRS1 CDYL E2F2 TENT5C PTGES2 FGFBP2 PDE7A UBE2H BATF3 SFMBT1 STX16 ANKRD45 TASP1 ATXN7L1 RGR ATP13A1 GATD3 TGFB1 LRIG1 ICA1 LAIR1 GGT1 CTDSP2 FGL2 MID2 CDHR5 ZMAT5 RPL39L VSIR ATP2B1 PLAC8 DNAJC7 HIGD1A SMAP1 TMBIM1 PRELID1 PRDM2 GALK2 CORO7 MCF2L SHISA5 CAPN2 LMNA TBL1X TP63 DHCR24 DHRS3 PIEZO1 ETV7 ADA2 LAT HM13 ESYT2 GTPBP1 LAMP3 SAMD11 RABGAP1L NFAT5 ITGA5 RUBCN OSM C1QB FKBP5 CEP15 EIF2AK4 CCNB1IP1 THOC1 TTC8 SLC26A11 ATP10A LGALS3BP AACS ZFYVE16 CFB SYNJ2 UCHL3 C1GALT1C1 SP140 MT1A SLFN12L GNL1 SLCO1B1 NCAM1 RADX IL5RA TP53I13 AIM2 SYCE3 ACOT7 PPP1R10 PFN1 KIF5C SELL LARP1B AK2 NECTIN3 VGLL4 OTOF PTPRCAP TADA3 STK38L AP1S1 DYNC2I2 DORIP1 MAGEL2 WNT7A FBXO40 CD2BP2 CTSC CD38 ECE1 PATL1 CIAO2A PPIAL4A GLRX3 HPRT1 GSTK1 ALG8 PRRT2 TNF RNF8 RAB8A KSR1 TRIM69 PDCD4 DRAP1 SPG11 TIGD6 NEXN CRIP2 LUC7L2 PDK1 ATP8B2 TNK2 ZNF264 IFI27 CDH23 PARP11 RAB37 DPH2 PHRF1 DPP3 HESX1 PLS3 DPEP2 PEAK1 CMKLR1 C11orf68 LAG3 FAR2 ALDH8A1 CHCHD6 GPX1 NCAN NUCB1 TFDP1
Column: media-1.xlsx-SuppTable8-GeneSymbol; media-1.xlsx-SuppTable8-GENCODE_ID

Genes (192): CYP2C9 PARP12 GBP4 CYP2B6 STMN1 RBCK1 RNF213 LAP3 SAMD9L MCM2 ALG1 TNFSF13B HERC6 PRDX1 MNDA IFITM2 TOP2A PPP1CA ZCCHC2 UBE2T ITGAM CCNA2 CDCA7 GBP1 IFITM1 RANBP1 GBP2 PARP9 XAF1 FBXO6 SHFL CDCA5 LMNB1 GATA3 KIFC1 LAPTM5 ZWINT HLA-B CEP55 HERC5 HMMR HLA-C PSMB8 SGO1 FBXO5 KIF11 MT1E USP18 OAS3 RIGI TYMS EPSTI1 IFI6 RPTOR OVGP1 PSMA5 PLSCR1 TUBA1B OIP5 HELZ2 EIF2AK2 IRF7 UBE2L6 CDCA8 TPX2 BST2 AURKA BIRC5 CCNF NDUFA9 IFIT1 UHRF1 CDT1 IFIT5 TNFSF10 PARP10 CKAP2L AURKB TAP1 PTTG1 TROAP PSME2 PLAU ETFB ASF1B OASL IFI44L PSMB9 CDC20 MTHFD1 GTF3C6 LY6E ETFA KIF23 NUSAP1 GART TK1 ADAR EZH2 NLRC5 CENPM MCM7 TRIM34 TYMP MND1 DHX58 PCK2 DCTPP1 PSME1 DLGAP5 CMPK2 MT2A CIMAP1B DDX60 IFI35 FABP5 TIPIN IFI44 STAT1 IFITM3 PCLAF TRIM22 NCAPG FEN1 RSAD2 SP110 PRDX3 HJURP CYP2A6 NEK2 NAPA ASPM OAS1 CDCA2 GINS2 MX2 CYP3A4 SPC25 CKS1B ISG15 CCNB2 CDC45 STRADB BUB1 UBE2C IFIT3 PLK4 CDKN3 DTX3L STAT2 DTYMK GGH SGK3 HLA-A POC1A PCNA KLHDC7B MSI2 GBP5 PHF11 MELK SPATS2L NME1 MDH1 OAS2 RFC4 PNPT1 POLQ TAP2 PBK TTK PKMYT1 PSMA4 MX1 PSMB2 GBA1 MCM4 CYP2C19 CHI3L2 TUBB RMI2 HLA-E TIMELESS CNP TRIM14 HLA-F PARP14 FANCI CDC25A SERPING1 RAD51AP1 CCNB1
Column: media-1.xlsx-SuppTable9-GeneSymbol

Genes (193): SPC25 PRDX1 XAF1 CDC25A ADAR PARP9 CKS1B PARP14 DTYMK STMN1 USP18 DTX3L GBP1 PLSCR1 TIPIN TUBB ISG15 SERPING1 CDK1 CDKN3 PLK4 IFITM2 ITGAM BUB1 ASF1B DLGAP5 CCNA2 POC1A LY6E CCNF SP110 UBE2T MT1E TOP2A NAPA STRADB BIRC5 FBXO6 BST2 OAS1 IFI6 KIF23 RPTOR ZWINT GBP4 EZH2 TNFSF13B UHRF1 SGO1 DHX58 PCLAF MND1 PARP12 RFC4 IFI35 IFITM3 HERC5 EPSTI1 TRIM14 FABP5 CDCA2 SAMD9L KIFC1 PCK2 POLQ PSMB8 SPATS2L FBXO5 IFI44 PSME1 ASPM TAP1 CYP2A6 OAS3 HELZ2 DDX60 CCNB1 MSI2 ZCCHC2 HLA-C CDCA5 TK1 GART NLRC5 GBA1 GBP2 EIF2AK2 CDT1 HLA-A IFIT5 MELK CENPM PSMB9 PLAU CMPK2 HMMR IFIT1 IFI44L PSME2 CDCA8 CDC45 MCM4 HLA-B ALG1 PSMB2 TROAP OIP5 LAPTM5 PCNA ETFA RNF213 HLA-E LAP3 MX2 CKAP2L CYP2C9 DCTPP1 CCNB2 SGK3 OASL FEN1 RSAD2 PHF11 PSMA4 TAP2 TIMELESS CEP55 CHI3L2 KIF11 NCAPG CIMAP1B CYP2B6 CNP HERC6 PPP1CA IRF7 PBK IFIT3 SHFL CDC20 UBE2L6 GATA3 HLA-F PSMA5 NEK2 STAT1 HJURP GBP5 NDUFA9 CDCA7 AURKA CYP2C19 NME1 IFITM1 STAT2 RMI2 FANCI MX1 MCM2 MT2A ETFB RANBP1 TUBA1B KLHDC7B LMNB1 RBCK1 PRDX3 GTF3C6 AURKB GINS2 UBE2C MDH1 PTTG1 PKMYT1 RIGI TTK MNDA TNFSF10 TRIM34 PARP10 RAD51AP1 GGH TYMS CYP3A4 MTHFD1 TPX2 NUSAP1 MCM7 TRIM22 OVGP1 OAS2 TYMP PNPT1
Column: media-1.xlsx-SuppTable9-GENCODE_ID

Genes (57): MDH1 PCK2 MT2A FABP5 RANBP1 FEN1 EIF2AK2 PSMB9 LAP3 AURKA TAP1 SERPING1 TUBA1B PCNA HLA-A TK1 MTHFD1 TTK KIF11 GGH PSMA5 DTYMK AURKB MT1E PSMB2 TYMS PRDX1 TYMP GART CYP2C9 GBA1 MELK HLA-B BIRC5 CYP2C19 PLAU TOP2A HMMR PLK4 CCNA2 CYP2B6 PKMYT1 PSMA4 SGK3 PSMB8 NEK2 CYP2A6 EZH2 TNFSF13B PPP1CA NDUFA9 OAS1 CKS1B CYP3A4 NME1 PSME1 TUBB
Column: media-1.xlsx-SuppTable10-GeneSymbol

Genes (58): KIF11 PLK4 MDH1 GBA1 EZH2 NME1 TYMS TYMP CYP2B6 CKS1B GGH PPP1CA CYP2C9 PSME1 PSMB9 TAP1 CYP2C19 NEK2 MT1E TOP2A TK1 PLAU AURKB TNFSF13B EIF2AK2 CDK1 PSMB8 DTYMK SGK3 HMMR CCNA2 AURKA MELK GART PRDX1 HLA-B PSMA4 BIRC5 TUBB CYP3A4 OAS1 TUBA1B FABP5 TTK MT2A MTHFD1 HLA-A FEN1 CYP2A6 PSMB2 SERPING1 PCNA PCK2 LAP3 RANBP1 PSMA5 NDUFA9 PKMYT1
Column: media-1.xlsx-SuppTable10-GENCODE_ID

Genes (9): CYP3A4 HLA-B DTYMK CYP2C9 TK1 CYP2A6 CYP2C19 NME1 CYP2B6
Column: media-1.xlsx-SuppTable11-Ensembl_ID; media-1.xlsx-SuppTable11-GeneSymbol_x

Paper: PMC12324665
